Source: Rummagene, which extracts columns of genes from supplementary tables. Genes are given as human symbols even where the study used another organism, and not in the table's order.

Genes (6): RPN2, DTYMK, RRM2, RPN1, TK1, ALG3
Column: pr6c00346_si_001.pdf-0-Gene

Genes (16): MDH2, GPI, PPA1, TPI1, CRISP3, GAPDH, SUCLG1, IDH3G, PGAM1, DLAT, ENO1, TXNRD1, FH, CS, DLD, ALDOA
Column: pr6c00346_si_004.xlsx-Prot__Zhou2020_ENERGY_CF-Feature

Genes (33): ATIC, GART, PGD, UMPS, UPB1, HKDC1, CTPS2, APRT, PRPS1, PAICS, HPRT1, PAPSS1, DTYMK, RRM2B, RPIA, PGLS, CMPK1, GMPS, DPYS, NME2, GDA, ADSL, XDH, IMPDH1, G6PD, DPYD, DHODH, TYMS, GUK1, PFAS, CAD, DUT, PPAT
Column: pr6c00346_si_004.xlsx-Prot__Zhou2020_NUCLEOTIDE_CF-Feature

Genes (60): GPT, PPA1, PLCB4, HMGCS1, UEVLD, ISYNA1, PGD, TAF9, HKDC1, ENO1, BDH1, ALDH3A1, CRYL1, PCK2, GMPS, ALDOA, HMGCL, GLUD2, SLC2A1, SUCLG1, GLS, SI, AUH, KHK, DLAT, RPIA, SLC37A4, ADH7, LDHC, IMPDH1, DLD, PGLS, PC, PFKP, MIOX, ITPA, TPI1, XYLB, AKR1A1, MGAM, GPI, SLC17A7, CRISP3, TKT, GMPR, SORD, FH, ACAT1, FBP2, PGAM1, G6PC3, ME2, MPC2, AKR1B1, DCXR, SLC25A1, GAPDH, IMPA2, G6PD, MPI
Column: pr6c00346_si_004.xlsx-Prot__Zhou2020_CARBOHYDRATES_CF-Feature

Genes (67): EARS2, PMM2, PARS2, ENGASE, RENBP, UGP2, GBE1, ALG6, UXS1, ALG2, GCNT1, NPL, CMAS, DAD1, GNE, YARS2, FARS2, FPGT, IARS2, GPI, HKDC1, UAP1L1, PYGM, TAF9, ALG11, ALG12, AGL, SLC17A7, GCNT3, HEXA, B3GNT6, HARS2, CHST5, CHST3, B4GALT1, MARS2, B3GNT7, GFPT1, DARS2, UGDH, PGM1, GALT, PKM, AGA, CARS2, ALG9, GALK2, PGM3, MIOX, SARS2, MAN2B2, NARS2, LARS2, GYG1, IMPA2, GMPPA, WARS2, ISYNA1, ALG1, ALG10, MANBA, ST3GAL4, TARS2, GALE, AARS2, PIGK, GNPNAT1
Column: pr6c00346_si_004.xlsx-Prot__Zhou2020_GLYCAN_CF-Feature

Genes (171): ASNS, IREB2, BCAT1, ACAA2, MCEE, TKT, GRHPR, KYAT3, ACAT1, QDPR, TAF9, OAT, PPAT, GLS, GART, BLVRB, LDHD, SLC25A6, SLC25A21, HAAO, ACADSB, GCLC, HOGA1, KYNU, AQP9, SLC25A13, UEVLD, SUOX, HKDC1, CNDP2, GLUD2, ARG1, CS, GPT2, SRM, GCDH, AOC3, DLAT, BCAT2, ALDH4A1, ADK, DBH, IL4I1, HNMT, ALDH18A1, MDH1, GAD2, GAMT, FAH, ALDH7A1, GOT2, ATIC, MLYCD, PGM1, ADSL, AMDHD1, SHMT1, NNT, PRODH2, LDHA, ALDH6A1, ASS1, GSS, PPA1, DLD, ENO1, FH, TALDO1, SLC16A1, DHCR24, GAPDH, IDO1, ALDH3A1, AOC1, ACACB, HPD, CYP2E1, SLC25A10, MOXD1, ALDH1L1, PCK1, GCAT, RPE, HIBCH, AHCYL1, HGD, PCCA, IVD, PSPH, LEFTY1, ALDH9A1, TAT, PC, HADH, CPS1, GPX8, OTC, MTHFD1, PHGDH, FTCD, LDHC, PSAT1, MPC2, HMGCL, GSR, GLUL, SLC16A3, CTH, TPI1, GATM, ASRGL1, PAH, AUH, SDSL, HSD17B10, ETFA, P4HA2, NOS3, SLC25A3, ASL, PGAM1, SUCLG1, EHHADH, AASS, ME2, HAL, IDH3G, GSTZ1, ACADS, OXCT1, GOT1, AMD1, SLC25A11, ME1, SORD, ACADM, NME2, GLS2, AMT, DDC, UROC1, GPI, GNMT, KMO, SLC25A15, PAICS, ALDOA, AGXT2, SLC25A18, GPT, IDH1, ACMSD, RPIA, MDH2, ITPA, PIPOX, CYP27A1, AFMID, ABAT, CA5A, MCCC1, PFKP, PFAS, AKR1A1, ALDH5A1, ALDH2, PKM, AKR1B1, CRISP3, MAT2A, AADAT
Column: pr6c00346_si_004.xlsx-Prot__Zhou2020_AMINO_CF-Feature

Genes (128): ITPA, CS, MECR, IDH1, PRKD1, AGPAT2, TECR, CPT2, RPE, HEXA, AADAT, AKR1A1, CYP51A1, DHFR, ETFA, CDIPT, HACD3, ALDOA, SLC25A20, KDSR, HSD17B12, AACS, LDHD, CYP2E1, SLC35A3, ABCD1, ELOVL5, MDH1, IDI1, ACOX3, EHHADH, OXSM, ACADM, DGAT1, PCYT2, SLC16A3, FADS2, HKDC1, UEVLD, PCK1, ACAD10, FH, LSS, TALDO1, MPC2, GPX8, ACSL4, MVK, PPA1, CMPK2, DECR2, TM7SF2, SLC25A6, FASN, DLAT, ACLY, GSR, TBXAS1, MCAT, ENO1, GALK2, SLC25A21, ACOT12, CHKB, ACAT2, PKM, FDPS, ECH1, ECI2, FDFT1, SCD5, PCYT1A, IREB2, PGAM1, ME1, CROT, SLC25A3, SLC16A1, PGD, NNT, GALT, SLC17A7, TAF9, GPD1L, CA5A, ACAA2, TKT, ACAT1, GPI, HMGCL, PGLS, PTGS1, NAGA, NME2, PLPP3, HMGCS1, CYP27A1, ACACB, CPT1A, SLC35A2, MVD, DEGS1, GLA, PC, GPAT4, MDH2, PMVK, TPI1, AUH, CA8, ACSS2, DLD, HSD17B7, GAPDH, SLC25A10, GPT2, GPT, CRISP3, CEPT1, CDS2, ACAA1, SQLE, RPIA, MSMO1, HADH, ACADVL, G6PD, NSDHL
Column: pr6c00346_si_004.xlsx-Prot__Zhou2020_LIPIDS_CF-Feature

Genes (32): PPCS, SLC25A3, PYURF, DLAT, PANK2, MDH2, HMBS, ABCB6, PDXK, GPX8, PPCDC, UROD, SLC25A6, COASY, DLD, NAMPT, SUCLG1, NMNAT1, CPOX, HMOX2, PPOX, DHFR, BLVRA, FLAD1, ALAD, RFK, UROS, NME2, FECH, GGH, GSR, CS
Column: pr6c00346_si_004.xlsx-Prot__Zhou2020_VITAMIN_CF-Feature

Genes (11): IDH3B, IDH3A, DLD, LHPP, MDH2, TPI1, PGAM1, OGDH, IDH3G, CS, DLST
Column: pr6c00346_si_004.xlsx-Prot__Hu2025_ENERGY_CF-Feature

Genes (26): CAD, ATIC, HK3, PAPSS2, PAICS, GART, HK1, NME1, PGLS, PGD, RPIA, DUT, ADSS2, PPAT, ADPGK, PRPS1, PRPS2, G6PD, DHODH, GMPS, NME2, CMPK1, CTPS1, H6PD, DTYMK, ADSL
Column: pr6c00346_si_004.xlsx-Prot__Hu2025_NUCLEOTIDE_CF-Feature

Genes (41): ME2, PC, LHPP, ADPGK, G6PD, BDH1, PFKP, AK3, GLS, AKR1B1, TKT, PLCD1, PGD, H6PD, PGAM1, PGLS, OGDH, AK4, GMPS, ALDH1A3, ACAT1, PLCG2, RPIA, HK3, PLCB3, PLCG1, SORD, HK1, HMGCL, DLST, AK2, PFKL, ALDH7A1, DLD, ADH5, ALDH3A2, ALDH9A1, IMPA1, SLC25A1, BDH2, TPI1
Column: pr6c00346_si_004.xlsx-Prot__Hu2025_CARBOHYDRATES_CF-Feature

Genes (43): CARS2, GALK2, HARS2, AARS1, GALK1, DARS2, AK2, PYGB, HARS1, PGM3, TARS1, GYG1, IMPA1, QARS1, RARS1, IARS1, TARS2, WARS1, UGDH, GNE, FARSA, ALG2, ADPGK, GMPPB, MARS1, GARS1, YARS1, ALG1, AK4, VARS1, DARS1, NARS1, RNF123, AK3, HK1, B4GALT1, SARS1, GBE1, HK3, PGM1, WARS2, CARS1, GFPT1
Column: pr6c00346_si_004.xlsx-Prot__Hu2025_GLYCAN_CF-Feature

Genes (99): LHPP, ALDH18A1, GLUL, CS, SLC25A11, TKT, OGDH, TPI1, MAOB, ALDH1A3, ACAT1, HNMT, ADK, MTHFD1, ECHS1, ALDH3A2, IDH3A, ME2, GPX3, PGM1, PC, CYP27A1, SRM, IDH1, GSS, PGAM1, PFKL, NME1, EHHADH, SUOX, ADPGK, ETFB, SLC25A4, ADSS2, ABAT, IVD, SORD, PPAT, ALDH5A1, MAOA, ALDH6A1, ALDH4A1, ACADS, MAT2A, HADHB, HSD17B10, HIBADH, HMGCL, ACADM, AKR1B1, SLC25A6, DLST, ACADSB, BLVRB, ACO1, IDH3G, PFKP, PAICS, MCEE, AK4, FAH, AK2, TALDO1, IDH2, ALDH7A1, GART, MDH1, HIBCH, SLC25A3, PSAT1, HK3, ALDH9A1, ATIC, AHCYL1, ALDH1B1, IL4I1, MDH2, SLC25A12, IDH3B, HK1, OXCT1, ME1, AK3, RPIA, ADSL, GCLM, GCLC, PYCR1, ACAA2, NME2, MLYCD, HADHA, GOT1, GATM, DLD, GLS, SLC25A22, AHCY, SLC25A13
Column: pr6c00346_si_004.xlsx-Prot__Hu2025_AMINO_CF-Feature

Genes (80): VAPB, ME1, ETFB, ACSL3, CYP27A1, AKR1B1, ACADSB, SLC25A3, DLST, CRAT, SLC25A6, PTGS1, G6PD, ACADS, SLC25A4, CPT2, AK3, AK2, MECR, ACAA2, HK1, ACO1, RPIA, CERT1, PCYT1A, LSS, GGPS1, MDH2, EHHADH, PGD, IDH2, ACSL4, TBXAS1, SSR4, HMGCL, GALK2, SLC25A20, CS, NME1, PCYT2, ACADM, HK3, ECI2, IDH1, ACAT1, NME2, ADPGK, ECI1, AACS, AGPAT1, BCAP31, HADHB, TKT, NAGA, CPT1A, DLD, ACADVL, AK4, ACAD8, MDH1, ACLY, TPI1, MVK, GALK1, ECHS1, FASN, MVD, TALDO1, ACAT2, PGLS, H6PD, PGAM1, OGDH, HADHA, ACSL1, IDH3G, PC, GPX3, LHPP, GPD1L
Column: pr6c00346_si_004.xlsx-Prot__Hu2025_LIPIDS_CF-Feature

Genes (21): SLC25A6, CPOX, NAMPT, FECH, BLVRA, NME1, PPOX, PPCS, HMOX2, HMOX1, SLC25A4, BLVRB, OGDH, GPX3, CS, NMNAT1, DLST, DLD, SLC25A3, NME2, MDH2
Column: pr6c00346_si_004.xlsx-Prot__Hu2025_VITAMIN_CF-Feature

Paper: PMC13640513
